Paper: PMC12805629
Gene lists read by software from the paper's tables and supplementary files (Rummagene). Names were converted to human gene symbols, whatever the organism studied; row order is not kept.

Column: PATH-268-135-s001.xlsx-Table_S3-Unnamed_5
Genes (141): ZRANB3, ETHE1, LANCL1, TTLL5, ZDBF2, OR8U3, SLC14A1, MAML3, ADCY9, RELN, DST, ZNF226, WRAP53, PCNX2, PABPC1, COL6A3, PKD2L1, OR6C75, DHRS12, OTOP2, MAP4K2, POLR1B, CFL1, PDILT, CFAP100, MOV10L1, TEX15, BRI3BP, FREM3, AQP11, ANKMY2, MT-CO3, CNTN3, CNKSR2, USP3, JADE2, FRS3, CD209, OR1L3, TSC22D1, FYN, MSH6, ARHGAP4, DLEC1, COL6A5, MAPKBP1, DLL4, MESP2, HS3ST3A1, COL4A1, DDX10, BPIFB3, DLGAP1, ZFHX4, STOX1, PCDHGA3, SLC32A1, TNRC6A, LDLRAD4, HTT, TRAF3IP2, EIF3L, THUMPD3, SLC40A1, FOCAD, HBD, SLC13A2, DDX60, TESPA1, DNAJC1, TTN, TNC, BCOR, PRAME, CAPN11, OTX2, WWOX, RRP12, PRKAA2, APLP2, DNAH1, NXPE2, SIK3, SETD2, PDPK1, USH1C, MCM9, TCERG1, AFF1, MS4A18, FOXS1, GRIN3A, FGFR2, SETBP1, KIDINS220, GCAT, GPRC5D, TMEM132A, DLAT, ZNF407, CHD6, GMPPA, MEIOC, FBLIM1, WNK2, PALM2AKAP2, KIAA1671, RNF213, NFKBIL1, KIRREL3, RASGEF1B, AR, PZP, NCAPD3, MAB21L3, ARSH, EFR3B, OS9, MICAL1, GPD1, HEMK1, CFB, CUL9, CATSPER1, CEP72, DYNC1LI2, TNFSF13, IGSF10, ADGRB2, OR4D5, RYR2, IFT22, MT-ND4, CCDC180, LYPD1, PHIP, MT-ND5, MT-ND1, ALOX12, XPO7, SRD5A3

Column: PATH-268-135-s001.xlsx-Table_S4-Unnamed_5
Genes (59): CADPS2, ST7, NLRP14, GOLGA7B, ATP2C2, DHX15, MARF1, SPHKAP, MYO1E, TRIM54, OSR2, PLB1, C7orf33, TJAP1, SIK3, PLPPR4, ADCY8, SERGEF, PTPRT, KALRN, NRXN1, SEMA6A, TAGLN2, LIMCH1, ZNF239, EPHB4, DIPK2B, EEF1D, ABHD6, PCDH15, KRT5, PTPRZ1, DCAF8L2, CLASP1, DLX3, PREX2, CST4, CDH20, RAD54L2, ARHGEF28, TMEM177, CC2D1A, DOCK6, ZNF75D, TMEM200A, ALPK2, DNAH1, CAPN11, BRD1, SGSM1, MUS81, RLF, OR56B1, OR10Q1, TRPM4, FKBP8, NFKBIE, HLA-A, NLRP13

Column: PATH-268-135-s001.xlsx-Table_S7-Unnamed_5
Genes (9): PRPF3, EYA1, RALB, DNAH17, DNER, OLFM3, MBNL1, ILDR2, IGF2BP2

Column: PATH-268-135-s001.xlsx-Table_S7-Unnamed_6
Genes (10): COA1, CSMD1, SNTG1, SPOCK1, MPP1, DNAH17, ELP4, AVL9, SKOR2, PLCG2

Column: PATH-268-135-s001.xlsx-Table_S8-Unnamed_5
Genes (8): MT-CO2, MT-CYB, MT-ND5, MT-ND4, MT-ND1, MT-CO3, MT-CO1, MT-ND3
